Paper: PMC12896178
Gene lists read by software from the paper's tables and supplementary files (Rummagene). Names were converted to human gene symbols, whatever the organism studied; row order is not kept.

Column: 12967_2026_Article_7704.nxml-Table_1-Gene_name
Genes (5): ANGPTL2 DNPEP EEF1E1 KRT15 MT3

Column: 12967_2026_7704_MOESM3_ESM.docx-0-Table_S1_IHC_antibody_information_and_dilution_ratio
Genes (9): CD34 ITGAV MMP1 MMP14 MMP2 MMP3 MMP9 PECAM1 VWF
